Paper: PMC3817178
Source: Rummagene, which extracts columns of genes from supplementary tables. Genes are given as human symbols even where the study used another organism, and not in the table's order.

Column: pone.0078127.s008.xlsx-expression_changes-gene
Caption: KEGG Hedgehog pathway are significantly overexpressed and 11% significantly hypomethylated, including GLI1, in TCGA (**Table S3**)  Differential expression and methylation of KEGG Hedghog pathway members in TCGA. (XLSX)  Click here for additional data file
Genes (56): IHH GSK3B PRKX STK36 WNT9A WNT10A GAS1 WNT8A CSNK1A1L PRKACA CSNK1D WNT10B WNT8B CSNK1E WNT16 WNT2B SHH PRKACB RAB23 WNT7A BMP8A SMO PTCH2 GLI1 WNT3 WNT7B CSNK1G3 WNT4 FBXW11 WNT5B WNT1 WNT6 WNT11 DHH CSNK1A1 BMP2 WNT9B BMP5 ZIC2 PTCH1 BTRC BMP6 HHIP CSNK1G2 SUFU BMP8B GLI2 PRKACG LRP2 WNT2 WNT5A GLI3 CSNK1G1 WNT3A BMP4 BMP7

Column: pone.0078127.s008.xlsx-DNA_methylation_changes-gene
Genes (47): GAS1 HHIP PTCH1 GSK3B BTRC WNT1 WNT3 SUFU WNT5B WNT8B WNT6 GLI3 SHH GLI1 WNT11 ZIC2 WNT2B CSNK1G2 BMP4 RAB23 CSNK1G3 WNT7A WNT16 DHH WNT4 WNT2 CSNK1A1L BMP6 WNT10A WNT9B WNT7B PRKACB BMP7 CSNK1A1 WNT5A LRP2 SMO STK36 WNT10B CSNK1D PTCH2 CSNK1E BMP8A WNT3A BMP2 IHH PRKACA
